Gene lists read by software from the paper's tables and supplementary files (Rummagene). Names were converted to human gene symbols, whatever the organism studied; row order is not kept.

Genes (8): NF2, TRIM25, NECTIN2, DHRS2, LRPPRC, BAP1, MTBP, CDC23
Column: expanim-70-225.nxml--Gene
Caption: related to tumorigenesis and development including BAP1, NF2, MTBP, NECTIN2, CDC23, LRPPRC, TRIM25, and DHRS2(**Table 3**)  Gene mutations related to tumor shared between the models and the patientBAP1NF2MTBPNECTIN2CDC23LRPPRCTRIM25DHRS2

Paper: PMC8150237
